Source: Rummagene, which extracts columns of genes from supplementary tables. Genes are given as human symbols even where the study used another organism, and not in the table's order.

Genes (7): GAPDH DRD2 CRH OXTR ESR2 PGR PLOD1
Column: main.nxml-Table_2-Gene

Paper: PMC10840337
